Source: Rummagene, which extracts columns of genes from supplementary tables. Genes are given as human symbols even where the study used another organism, and not in the table's order.

Genes (494): LPL, CXCL14, GADD45A, ITGA7, ID1, RAB7A, RASD1, MMP2, SRSF3, OS9, FKBP1A, GNAI2, NFIL3, RPL30, AOC3, SPTBN1, RPL29, PLPP3, ACKR1, UBE2D3, DCN, S100A6, MMP14, TPT1, RPL39, C1S, TMSB4X, SERINC3, PPA1, MVP, ARHGAP1, PCBP1, IGFBP3, THBS1, TSC22D3, CAVIN1, CTSK, RPL11, LHFPL6, SNX3, TMSB10, RHOA, PDK4, AQP1, LTBR, LIMA1, ECHS1, CTNNA1, LGALS3BP, DDAH2, RHOC, ARF4, CFD, ANGPTL2, DHRS3, CDC37, FHL1, FCER1G, PMP22, RNASE4, EGR1, SHANK3, CLDN5, GGT5, CMPK1, C1QC, RAB5C, VIM, SQSTM1, MCAM, GPD1, PGLS, CLK1, PDLIM1, LEP, RPL27, YBX3, ID4, PRDX6, DGAT2, PHLDA3, CD34, F13A1, PTBP1, CITED2, TYMP, SNCG, RHOB, PTP4A2, MYADM, CD99, A2M, EPS8, SERPINH1, PCOLCE, MYC, RBP4, CTDSP1, HTRA1, SLC25A1, BST2, SAT1, SLC29A1, CEBPD, SPARCL1, ATP1B3, CAVIN2, PABPC1, NR4A1, TNS2, CD93, SUN1, TGFBR2, PLTP, VAT1, ECE1, IGFBP5, SERPINF1, IGFBP4, CLIC4, MGST1, LIPE, EPAS1, SLC2A3, PNPLA2, FADS3, SOD2, CCNL1, CNN3, RPS15A, TIMP2, RPS17, JUN, EIF1, TPM4, GSN, RTN4, SORBS3, CRIM1, MEDAG, TIMP3, SCD, SOD3, LRP1, ATP6V0E1, HLA-DRB5, RPS12, HSPG2, SPRY1, FABP5, IL6ST, F3, NID1, HNRNPF, VAMP3, CDV3, KDELR2, ADGRL4, ASS1, FZD4, KLF2, MCL1, GPX3, ZFP36L1, AQP7, BCL6, PSMB1, SEMA3G, PLAAT3, VAMP5, C7, TXNDC5, CCN5, COL3A1, NUCB1, SERPINE1, TIMP1, PRXL2A, PXDC1, RPLP0, PRKAR1A, MYL12B, TNFAIP2, LAMB2, CD248, AKAP12, CTSL, DBI, FASN, ADAM15, PPARG, PHC2, NAMPT, GRINA, TRIM8, NDRG1, CD81, HLA-DMA, TSPAN4, APMAP, PECAM1, CXCL12, YBX1, BTG2, ST6GALNAC6, VWF, RPS25, ADM, MT1M, DUSP1, ANGPTL4, CD59, VSIG4, RPS6, PALMD, TNIP1, SLC38A2, AGPAT2, MT1A, FABP4, ARL6IP5, CALB2, GJA4, PGD, ACACB, CAV1, PLIN4, IFITM2, TYROBP, TM4SF1, NOTCH3, UBC, TSPO, JUNB, CFH, EHD2, CRTAP, CYBRD1, SAA1, PICALM, MYO1C, RACK1, IFNGR1, AOX1, HLA-DRA, S1PR1, TMBIM1, PFKFB3, HLA-E, TUBB6, C1QB, SDCBP, LAMC1, EIF4A1, CYB5R3, ECH1, BTNL9, G0S2, RRAS, GDI2, UAP1, GRN, COL6A2, IFITM1, LAMA4, TXNIP, C1QTNF1, CTSZ, HLA-DRB1, KCTD12, ANXA5, S100A13, TNS1, JUND, TRARG1, TACC1, PODN, EEF1A1, RPS20, CLIC1, CD151, BTF3, TINAGL1, MT2A, C11orf96, PSMD8, CEBPB, ADH1B, NHERF2, ADH5, PLS3, UGP2, NFKBIA, PSMA7, LAMB1, CD14, CNOT12, POLR2E, ALDH2, ANXA6, SELENOP, STOM, BHLHE40, LGALS3, MAOA, DDX3X, KLF6, GLUL, FBLN5, COL4A2, ARHGDIB, VEGFA, VEGFB, DPT, CIDEC, ZFP36L2, GNS, GPNMB, MYL12A, NPC2, PPP1R1A, HLA-DPA1, PLA2G2A, LYVE1, CCN1, PNRC1, FBLN2, SRGN, ID3, RPS4Y1, SAMHD1, RAMP2, CLEC3B, MFAP4, SELENBP1, PER1, ENPP2, ARHGDIA, MYH9, CREG1, HSPB6, PCBP2, ADIPOQ, MXRA8, CDKN1C, NNMT, LUM, KLF4, COL4A1, PDGFRB, PIM3, ACKR3, COX14, CHRDL1, TNFRSF1B, TMEM43, RPLP2, MSN, PLVAP, SURF4, ANXA2, CAPNS1, FERMT2, FOSL2, RGCC, HLA-B, C3, PPP1R15A, ECSCR, EIF3E, SOCS3, MEST, IFI27, MT1X, LDHA, DEPP1, IGFBP6, CAPN2, RPL9, GPX1, TMEM14C, IGFBP7, SEC11A, PLIN2, CD74, ITLN1, MT1E, TIMP4, GABARAPL1, FOS, ITM2B, COL6A3, PHLDB1, LMNA, LRRC32, ANXA1, RPL10, BCAP31, SPARC, HADHA, RBM3, CD164, MLXIPL, RPL7, CIDEA, CAT, ERRFI1, PSMB8, NME2, BCAM, FSTL1, BNIP3L, ENG, GPX4, STAB1, FKBP5, ZFP36, RHOQ, DLST, RAMP3, ESAM, SMIM3, COL15A1, POLR2L, CCDC69, TMEM109, GPC3, IFI16, FTL, C1R, APOLD1, TRIP10, RETSAT, PLIN1, ELOVL5, RNASE1, B2M, LAPTM4A, CD163, MAFF, LGALS1, ACSL1, EPHX1, GALNT15, ATF4, TAGLN2, IFITM3, ADAMTS1, GNG11, SRPX, CCN2, ITGB5, ESYT1, APOD, S100A10, ITGB1, FTH1, CD36, JAK1, EMP1, AHNAK, CD63, EFEMP1, BTG1, KLF9, RPL23, HLA-A, TMT1A, BTBD6, IL1R1, EGFL7, FCGRT, S100A4, ETS2, PTMA, SELENOF, C1QA, RBP7, SHC1, ZFAND5, RPL26, RPL32, PLPP1, RPL12, SERPING1, RPS13, STAT3, GADD45B, PIM1, CD68, HLA-C, TNFRSF1A, CDKN1A, RARRES1
Column: 41467_2023_43080_MOESM4_ESM.xlsx-Figure_1-Fig_1a-1c
Caption: Source Data

Genes (2152): AASDHPPT, RANBP2, LARS2, ZC3HC1, SNN, CDK4, NCR2, CUTA, FASN, EIPR1, RALGAPA2, TUFT1, PSMC2, ARMC6, LGALSL, SLC39A3, PODXL, RAB1A, LACTB2, SERF1A, ESYT3, HSPA1B, ZPR1, TUBGCP5, SLC9A6, SLC20A2, COL15A1, PHF19, CCNJ, PDE12, HIC1, SLC31A1, MGST1, IBTK, PCBP3, HSPB8, ASPNAT, AFF3, STRAP, TBC1D13, HOXC8, ARHGAP20, PSKH1, REEP6, CYB5R2, MAPK7, SCARA3, CRTC3, STIM1, IRX5, SEC23A, MYEOV, COL3A1, MLX, GSS, ABCD2, IRF2BP1, UNC5C, NDUFB2, RAB35, COMMD2, UBTF, UBE2E3, ADAM11, MAP2K1, UBE3C, EEA1, GIMAP8, C1orf185, PTBP1, TCERG1, CAV2, TG, ZC3HAV1L, GSK3B, FAM89B, NDUFAF8, SRSF2, HSPB7, TMEM129, RRBP1, PPP1R3C, TMEM263, MRPL1, XPO5, GGH, SEC11A, PRRT4, RPL12, ALDH1B1, CCT2, GSE1, HSD17B10, TMEM33, ARL4D, MOSPD2, R3HDM1, BRAT1, COX5A, ACSL3, DTYMK, EPX, SV2A, ECE2, MESP1, ATXN7L3, DUS1L, PCDH9, IRS1, GBE1, CBR1, SLC25A12, LOXL1, KRTAP8-1, CKB, TMEM165, TSR2, KIAA0040, TIMM23, MCTS2, MTRES1, LTV1, RMDN1, SLC7A10, PTPN11, SLC25A4, MPP4, DZANK1, PLCD1, TENM4, GSKIP, PUS7, KLC2, KLHDC7A, UBE2J2, AK1, CREB3L1, SLC66A1, HOXC4, BCR, SORBS2, NOP56, TWF1, LAMTOR5, KIF9, PDSS1, SCFD2, COQ9, SRA1, MYCT1, MC4R, MAPKAPK5, LRRC58, FA2H, TMED2, DCP1A, EDEM1, FGFR2, CYSLTR2, MTSS2, TP63, CPNE2, AKAP19, GPN2, PFN1, VARS1, PIP4K2B, CDC42EP4, CA2, LURAP1L, RAB6B, PSMD7, PAIP1, CDK8, ARHGAP42, LONRF3, RAB9A, COPRS, NANOS1, RER1, NUCLEOLIN, RTRAF, SLC25A33, CHMP7, ME1, NDN, IL17RE, GMFB, HIVEP3, SLC22A3, INSIG1, RABGEF1, TPPP, GTF2IRD1, PSMG1, WDR3, DLG1, ARHGEF17, ALG8, LYSET, FDX1, TSPAN14, ERGIC1, ASPH, COX18, FAIM, ARSA, PHF23, CARMIL1, MVD, LARP4, PWWP3B, FGD6, PAICS, MXRA5, CDK5RAP1, SH3RF3, SF3B4, TENT4B, SPRED3, UMPS, SVBP, TMUB1, SPACA6, TIPRL, MAPKAPK2, ALAD, ZBTB9, SUMO3, SFRP2, NAV1, PCYT2, PALMD, FARSA, HLTF, GDPD5, SAA1, PMM2, XPNPEP3, TSR1, MLEC, ANXA6, COL5A3, CDKN2B, CEP295, SFXN1, C8orf34, ABCF2, DPP3, ACOT4, ARMC1, YAE1, CLMP, SLC35B1, SRRT, POLDIP2, PRELID3B, DSEL, PEX13, RNF19A, GALNT8, ATP5ME, RIOK2, EHD4, NT5C1B-RDH14, SGCZ, AGPS, POLR2G, PGP, SSC4D, CD34, XYLT1, PLXNA4, LYSMD3, GLI4, HSPA4, MRPS16, DLAT, TCEAL1, AP5S1, SLC4A2, ACTA2, LYNX1, SNTA1, HEATR3, SLC1A3, LYPD6, SPON2, ASPSCR1, TUBB, GLCE, PLEKHO2, SP3, C5orf24, GOLPH3, CIAO3, SLN, CLINT1, PFN3, DACH1, FDXACB1, CYCS, TMEM135, UTP11, TNFRSF10D, WDR12, GYS1, OGFOD1, COA6, PSMD10, DOCK9, RPAP3, BTBD7, PMVK, CEP170B, TACO1, FAIM2, LGALS1, C3orf38, NGRN, MTRF1L, ECHDC1, DCLK2, KPNA3, RNF7, POGLUT3, ARHGAP35, TXN2, GPR143, MRPL12, XBP1, NOAZFP, PDE4DIP, RTCB, SHLD2, PTPRT, POU2AF2, TYW2, DCUN1D5, HSPA13, PGRMC1, RBPMS2, GOT1, PYCR3, IMMT, PPP2R2C, DSCC1, ZNF526, PLPP7, MED9, TSGA10, UBTD1, AFF2, SDHB, NME1-NME2, SLC22A5, CDR2L, ALDH18A1, NDUFA9, CD207, SRFBP1, NANP, SPAG7, NDUFA2, TGFBR1, RHOXF1, CNN1, FANCC, RPS20, SLC25A3, UQCC5, GNL3, NNAT, MMAB, COL11A1, AURKAIP1, MAPK9, HEPN1, PRPS1, ERH, CCDC12, SLC29A2, SCD, ATPAF2, KATNAL1, MTDH, ZBTB7A, AHI1, DVL2, PGM3, TIPE1, NAA40, PSAT1, VASN, KLHL1, SNX19, HMCES, ALDOC, SLC2A13, SBDS, HOXB2, SLC7A4, CCNE2, TRIM61, RRAGA, DNAJB9, MYCBP2, ARPC5L, PDE7B, UBL4A, RPN2, ITGA7, SLC35B3, MVK, PWP1, SCO1, SMG5, RFX5, ELOVL5, HDAC2, PRSS48, MPG, GPR37, CALU, FLYWCH2, KIF5B, THOP1, APBB1IP, MNAT1, ST6GAL1, CCDC134, PPARG, JMJD6, VPS4A, KDELR2, NARS1, LSG1, KIAA0232, HCCS, NDUFS1, GOLGA5, SLC25A42, HEXIM2, LPGAT1, CAMKMT, SH2D1A, DGAT1, POLR3K, REPIN1, DEGS1, SMARCD3, WNT8A, CDK16, THRA, ADAMTS2, KRR1, LOC647264, AKTIP, ATP5F1B, HSPA5, RDH8, ARMC8, PNMA6A, DOLPP1, LARP4B, PCDH7, PDIA5, ITM2C, CDC42EP1, ADRM1, IGF1, DDX24, MKKS, NLE1, MRM2, CTAGE9, HDHD3, MRPL35, METTL23, SEPTIN3, EPDR1, TGM4, TARS1, MOB1B, LPCAT3, ADAM17, GSPT1, IRF2BPL, TIMCC, WSCD2, OSBPL11, ZNF362, ALKBH5, KEAP1, JUND, THRSP, ENY2, NOP9, SGK2, CHD4, ASF1A, FAM171A2, IER3IP1, SMARCD2, MACF1, AKR7L, B3GNT8, NMB, FBXL5, SLC30A6, MLH1, FMOD, WDR43, PLIN4, TSEN15, C11orf24, RPP14, MRGPRF, LDLR, DUSP12, SMAD6, ANKRD52, UEVLD, ABCB1, COX6C, TTC39C, ZNF442, TOR1A, CTNNAL1, SLC16A7, GLIPR2, SLC71A2, ISOC2, SSR1, ANXA5, SNTB2, NDST1, NDUFS6, LAMB3, CCNC, VAC14, TMED7, AHDC1, SKP2, ALDH4A1, MAN1A2, TRUB1, FAM168B, SRM, PRR5-ARHGAP8, INTS10, LUZP1, GCFC2, TFB2M, CHD1L, GGNBP2, MARK1, TPRG1, PUS1, PLAU, EXOSC6, MMD, PSMB2, AKR1A1, FAT1, PHLDA3, MIGA2, SNTB1, EVI5, WWP1, MAPK6, VPS18, HSPBP1, TXNDC17, RBM3, MMP28, UBE2E2, DGKQ, ATR, SEC24D, DTD2, UGGT1, PPRC1, ARHGEF40, SH3GLB1, PEMT, MIEF1, HSPA12A, YWHAG, TM4SF18, ANOS1, PPIF, FZD5, NUP155, RDX, ILF2, MYH6, SELENOO, SPTAN1, FH, FHL3, UBE2K, ARF4, SCLY, COX10, PTAR1, LANCL2, PLEKHA8, CALR, KIF21A, KLHL31, PTP4A3, DCTPP1, C8orf33, NPLOC4, ITPRIPL1, DMRT3, SUB1, NMNAT1, H3C6, UBE2D2, HCFC1, ACP2, WDR18, ATP2C1, HCRT, MAP3K20, AARS1, BLCAP, MSRB3, SERTAD1, BRF1, ABRAXAS2, PLEKHJ1, ARL8A, NOP16, BCAP31, EFNA5, OLFM2, ATP6V1D, TRIP6, MRPS9, USP10, GPC6, ZBED6, ELMOD3, SYDE2, ADAM22, DCAF1, PFN2, FKBPL, NEK6, COL5A1, IPO4, YAP1, CREB3, HDHD2, FBRS, DHX37, SLC67A2, KLHL5, TCP1, SRP19, GPRC5C, BHLHE40, LAIR1, FXR2, TXLNA, CITED4, GNG2, EPB41L5, STX4, ZNRF1, ENTR1, FBXO10, FGF1, RASSF9, HACD1, GYPC, NABP1, GPT, TM9SF1, MINPP1, NIPSNAP2, MPHOSPH9, RAB5IF, EIF2S2, ADCK1, ENO1, DGKZ, TRAPPC8, DHDDS, CDKN2C, POP5, DHODH, RASGRF2, CENPB, DBNL, TBCE, TMEM14C, MATN4, SLC20A1, XPO4, SLC35B4, SPATA31A7, KANK4, ITPK1, NOTCH3, RALA, MYLIP, ZNF180, SPRY1, COASY, CLEC14A, TMEM268, MAGEH1, KPNA4, SNRPF, PMEPA1, COPS8, CFAP97, MTCH2, ZCCHC24, CRYBB1, SMIM15, SLC24A3, DHRS3, TUBB6, MRO, FBXO9, TENT4A, G3BP1, PPA1, IFI27L1, UBE2Z, ALYREF, ZNF589, MAGEB6, RGL1, USP33, WDR45B, ZNF503, ANGPTL8, ILRUN, ATF4, DBI, MGAT3, ARL6IP5, EMC1, LMO4, MID1IP1, SKIC8, B3GNT2, PRKACA, DNAJC3, NAA25, GBA2, TIMM8A, SLC50A1, PSME3, BANF1, FBXW7, C16orf46, ARHGDIA, MIOS, AMIGO3, EMP1, SERPINA5, SNUPN, CMTR2, SSR3, ARL8B, DDX55, KPNA1, CYB5B, PLEKHG5, ZNF770, FUS, NQO1, ADRA2A, GPX1, NHERF1, CALB2, EYA2, IDH1, STC1, PIM3, CDK2AP1, GSK3A, ALDH3A2, NOTCH1, CHD9, EPHB2, UBE2G1, CNTFR, LRRN3, MTA2, SLC5A3, TEAD3, BOK, STK11, CCT5, URB2, PSMD12, NPR3, NAA50, RTKN, CALM1, RAD23B, ADORA1, NEURL4, AGPAT2, TMEM138, SLC25A35, UROS, MCRS1, CALY, HAUS6, MRC2, B4GALT6, CER1, SLC8B1, MTERF3, BAMBI, ANKDD1A, POMGNT1, HSPE1-MOB4, BZW1, ZNF703, ATP13A2, CEP76, RAB42, MDFI, C10orf88, CRABP2, TP53I13, BCCIP, ESRRA, TSPAN17, ZMYND19, MSTO1, FXN, SMYD2, MBD3, KCTD10, TMEM167A, ERI3, TOMM40, GPD1, MRPL47, LONP2, DYNC1H1, PSD2, KIF1C, ELOVL6, GDF10, PRKAR2A, EIF2S1, THY1, NAV3, IMP3, FAT2, EIF4E, TNPO2, MACIR, ELAC2, YY1, ABCG1, TMEM200B, NOL6, HMBS, MAF, PNO1, MRAS, SERPINB9, RRP15, MRPL4, EHBP1, DOLK, MAGT1, PCK1, ALAS1, CNEP1R1, JMJD4, USP5, NNT, STK40, BOLA3, IDE, MN1, SERTAD3, CALHM4, GATAD2A, ARFGEF2, ITGA11, ALDH9A1, HNRNPK, VSTM2L, TMEM81, TTLL12, NUP88, LMNB2, JCAD, MSMO1, KDM4A, RNF6, MICAL3, UBP1, DHCR7, EBP, C6orf47, PRICKLE1, NOP14, FADS2, SARS2, NDFIP2, TESK1, ETF1, CHMP1A, CSRNP2, SYNPO, USP16, COX6B2, CYTH2, CDKL1, ZBED4, PPP1R3D, SS18L2, TAS2R7, FAM222B, CAP2, HK2, ZNF462, SUV39H1, DEFB103A, RAB32, SPECC1L, TEX2, ING5, SPCS3, SGO1, PRDX2, CHUK, FDPS, SAMD1, ACOT2, CSTF2, DNM2, FADS3, CLPTM1L, ILF3, TXNRD1, DECR2, CCDC43, BMPR1A, ABHD15, FEM1B, AP3D1, NIP7, NECAB1, OSTC, ITPR1, CASP10, POLE3, GOLGA3, DHCR24, RASA3, CAMSAP3, SYNC, SLC25A51, PPM1B, PGM1, GNA12, FANCF, TMEM167B, RAI1, CYP51A1, SNTG1, GRAMD4, PPP3CC, NDUFB10, TMEM255B, NDUFA6, CENPN, KCNK15, MYOM1, OR13G1, NUS1, BAK1, SEC61B, TXNDC11, INIP, TKT, SIX4, ACSF2, PPTC7, WBP1L, ANGPT2, POLR3H, TSACC, FKRP, KIFC1, HM13, STK32A, GDF3, COX5B, ABCE1, ZFHX3, UBE2J1, SLC25A10, PRKRA, CA3, ZNRD2, TFDP1, CLRN1, ZNF513, LBP, TBC1D10A, PMPCA, SYNM, NSDHL, TK2, HAUS3, GTF2E2, CAPN5, XPNPEP1, CHSY1, SPRY4, ARCN1, FSTL3, TAOK1, SGTA, RPUSD3, NTMT1, MGLL, TSR3, ENTPD7, CAMK2G, MPC2, ZDHHC8, NDUFS5, ACTR5, SPTBN4, ANKRD37, UBE2U, STIP1, PSMD8, RTN3, MON1B, MFAP3L, PSMB5, USP46, CCT3, MRPS7, TGFBR2, DHTKD1, TLCD1, FOXK2, PNMA1, RTN4IP1, ST3GAL6, TMEM216, LSM4, KLHL25, RRS1, BPY2C, PSME4, FZD1, SYVN1, ELP5, OXLD1, CDK6, TAF5L, NAA15, HOXA10, MTMR2, YKT6, COG2, PIGS, NQO2, PPP4C, RBBP5, BAHCC1, HLX, SLC39A11, BAG3, ZYG11B, EIF3J, CERT1, C2orf15, ITPRIPL2, SEMA3C, CNIH4, SLC25A44, EEPD1, IDH2, CARS1, CCDC92, EXTL3, MTFR1, TNFRSF25, NIPA2, TRIM27, TMEM64, SERP1, SLC1A5, ZNF668, ZNF598, THBS4, ADAT2, CS, CCDC107, FABP5, FARSB, HABP4, PLD6, ARHGAP18, KAZN, PKM, CLCN7, TMA16, TANC2, SCARB2, SETD6, GARIN4, AHSA1, TSPO, KCNB1, NFIC, EPB41L1, ARHGEF11, TOB2, HMGCS1, SNAPC5, CBX6, WDR46, PPP2R5E, CHMP6, TMEM120B, TIMM13, NCLN, NUDT19, PPIA, FITM2, DHX9, EIF1AX, YWHAZ, DDX49, AIMP2, TOB1, POLR1E, MRPS34, TMBIM1, TNPO1, HSD17B1, MID1, APOM, CHST3, HEYL, ACTR1A, ZNF768, NR2F6, FASTKD1, LYPLA1, DNAJB1, PSMD1, MME, COL5A2, TMEM168, DDIT3, ARHGEF16, YIF1B, MAGEA11, LRRC15, CRELD2, ACER3, MEMO1, IRF8, LGALS12, PDPK1, LSM10, AIRIM, FAM174A, TMEM9, TIPARP, BMPER, HACL1, GRIA3, MRAP, TFE3, TOLLIP, DGAT2, PIGY, AFG3L2, SELENOF, GRWD1, MAL2, S100A16, RFLNB, MIER3, MYBBP1A, GLI1, UQCC2, RABGGTB, RTN4RL1, MEGF9, CD164, PSMD14, UCHL3, CLPP, SUCLG1, PHB2, GNPNAT1, AXIN2, GIMAP6, CEBPG, AKAP8, FOXP4, SEL1L2, ESPN, DAAM1, DOK1, WDR36, CT45A1, CDH20, TOMM34, SLC25A30, ACSL1, CKS1B, DDA1, ZSWIM7, TIMM22, ZNF219, CYB5A, NAP1L5, EPHX3, COA1, SNX8, FRMD6, KLF14, HYI, PRRX1, COQ3, MRPL3, SNRPB, PLAAT5, SIX1, PANK3, ADAT1, MAP7D1, PPARGC1B, SH2D4A, PSEN2, DUSP10, IMP4, GALNT1, RIC8A, MYO5A, PCDH17, CRK, NUCKS1, OR4S2, LPIN1, FRMD8, MRPS23, SERPINH1, PHGDH, DGCR8, FHOD1, SAA2, AGPAT3, BCAP29, FZD4, DNAJC25, ATP5MC3, SIRT7, RAN, TRAF3, NKX3-2, CHCHD2, PPIL1, SLC5A6, MSC, EEF2KMT, CCDC86, TACSTD2, EIF2AK4, DDX19A, CDO1, CIAPIN1, INPPL1, RCC1, P4HA2, ATP6V0D1, NAXE, MARS2, AKT2, PDXP, DNAJC11, AAGAB, LRIG2, HSD3B7, HAPSTR1, RPP38, TMEM250, RABGGTA, PHTF2, PBDC1, MRPL18, PITPNA, POR, MYH14, SORT1, POFUT3, GTPBP4, PTPRF, CASKIN1, NAB1, SESN2, PURB, GPI, FLVCR2, PSMA6, CCDC150, HNRNPF, RNGTT, B4GALT2, DCPH1, IRX3, INTS9, PGGT1B, MGAT2, GPR82, POLR3A, HIGD1A, ABCA2, GRINA, CETP, MLYCD, AKIRIN1, COL6A1, TAF13, ACOT9, LARP1B, KLHDC8B, NEK8, PDXK, PGCKA1, VKORC1L1, LZTS2, UBE2S, TOMM22, BCL7B, SAMD4A, PSMB6, PLEKHG6, DCTD, NKX3-1, ADARB1, FAM163A, MELK, ADH7, BCL9L, MAGEF1, NAT9, CIDEC, SUOX, KMT5A, QRSL1, PRELID3A, RNF185, SERINC2, SYDE1, UTP20, OR4N5, MRPS28, ATP5F1C, COPS3, ZW10, WASF3, LALBA, DYNC1I1, DUSP6, SLC25A38, APRT, TRIM6-TRIM34, SMARCB1, HSPB1, G0S2, BCLAF3, LRRC59, RPL32, KLHDC10, CDC123, POGK, CCDC47, SHMT1, ARL6, FAM32A, ADRA1A, TULP4, PLGRKT, GFM1, PCMT1, SEC61A1, KRT5, MKRN2, ELK1, NEIL2, CAV1, WDR5, MLXIPL, AQP11, CHCHD10, FLNA, MAGI1, ZBTB47, GATB, COA3, SURF4, MAK16, HACD2, ACACA, NDUFS2, EXOSC4, STAT5A, NLN, HEXIM1, ATG12, NME4, TRAPPC10, TMEM120A, PLOD1, LACTB, SNX4, WRAP53, MRPS35, POLR3F, CDR2, ITPR2, RGS16, FAH, ABCF1, PFKFB1, NDUFA7, STK38L, LEP, TAF6L, CLTCL1, MRPS25, TMEM164, DCLK3, TSLIG3A, SNRPB2, B4GALT7, YWHAE, S100B, UFD1, TIMM29, ANO5, INTS2, PRPF19, ATP6V1A, HAUS2, GIN1, IL11RA, RRP36, SLC25A32, COPB1, ACBD3, ECHS1, LNX1, OAF, CALHM5, NDUFB6, SAR1A, PKDCC, RAB22A, EPHX1, GPAM, BORA, INTS7, TAL2, DNAJC10, PTP4A2, IARS1, ARF6, MUSTN1, CFL2, TUBB4B, DLL4, TIMM17A, PSMA4, PANK2, BRF2, FADS1, TFCP2, SOBP, SCAP, FYTTD1, ANKRD9, NF2, RARB, NAA10, GASK1B, FAM219B, SHOC2, DGKE, ICE1, PRUNE2, PHAX, NDUFAB1, CXXC5, DDX21, MUL1, UBE2A, HSP90AA1, ABCD3, RNF8, ADCY6, CTPS1, AKT1, NUMBL, CHPF2, BMERB1, RNF150, INHBB, RAPGEF2, CRAT, AKR1C3, LRRTM4, FFAR4, SPARC, MPP7, TTC38, SREBF1, CEBPA, SLC25A16, SDAD1, YARS1, CTBP1, SLC6A1, KCNH8, NUDT5, GOT2, CRY1, REST, FBXL14, POMP, BHLHE41, IRAK1, SPTSSA, GALNT2, C14orf180, CD248, HINT1, NTHL1, ATP8B2, TIMM8B, TRAK1, ADIPOR2, RSPO3, LUZP2, MRTO4, HSPA8, GLYAT, B4GALT5, ADRA1D, CUEDC1, HOOK2, TMEM60, MPV17L, EIF1AD, RAB2A, CTCF, NUFIP2, TMEM11, VCL, GRHPR, BHLHA15, DUSP4, KLHL18, CBX4, DUSP14, EIF4G1, SLC17A5, CLMN, STUB1, PRPH2, CCND2, FAABTP, TRUB2, STYX, PSMC4, SGCG, OVCH2, P4HA1, OSCP1, DNAAF10, PTDSS1, BPNT2, NUAK1, STK39, RXRA, CDYL2, EVI5L, PLEKHH3, MAD2L1, LAMA4, CEBPB, LIPT2, POLR2D, NAA38, SERAC1, TMEM170B, HOXC9, PLXND1, KRT17, NDUFAF4, AP2M1, QDPR, COPG1, KRTAP1-5, STX1A, FAM20C, OCRL, OR1I1, CSNK1D, NFIX, BOLA2, SLC29A4, PSMA3, HDAC4, SLC38A12, ITPA, SPAG1, CAVIN2, GPR157, PPP6R2, NCKAP5L, FTSJ3, RREB1, ZNF239, ADGRL1, PRORP, BLVRA, GTF3A, CCN2, TJP2, MTX3, CMC2, TNIP1, ACAT2, SMAD7, AACS, TSPAN3, E2F4, LRRTM2, FKBP14, NDUFS8, CSTF3, EMC6, NOP2, MPV17L2, RNFT1, KRT36, PSMA1, HNRNPA0, SLC25A15, SLC33A1, TSN, PLA2G15, RAB11FIP5, PLA2G4A, SLC2A4, OSR1, BTBD6, ARL5A, MVB12B, R3HCC1, IVD, HDHD5, YIF1A, ATP2B4, GPBAR1, NACC2, DVL1, TP53I3, ACKR3, SNRNP27, ZNF837, CYP11B1, SBNO2, C1QBP, ACTN1, IPO13, FBXL15, MRPL17, HGH1, MMP15, PLPPR4, ABCB6, CIP2A, CAMSAP1, EFCAB10, TGM1, TGFBRAP1, NACC1, SSNA1, AIFM2, POLR1A, BPIFB3, RBM28, MOGAT1, RHBDD3, PYGM, TMEM14A, PSMB7, PPP6R1, HPS6, OPA1, CBLN4, ANXA11, TMEM126A, SPRYD7, SGPP1, OR2A4, DAG1, SPON1, TYRO3, MRPL15, NFATC2, ACBD4, ANAPC7, ZMPSTE24, TASOR2, TUBB2A, HYOU1, AMBRA1, SIRAL1, KLB, ZBTB7B, CSNK1G2, LASP1, STRN3, LETM1, TUSC1, LEO1, HOXA1, DDX31, SUPV3L1, CCND1, CHCHD3, GRB14, RBM15, NRAS, SEC13, GRK3, TEX12, PSMA5, GCC1, UQCR10, ZNRF3, CTDNEP1, TCF19, NDUFB7, RHBDL2, GLRX2, SELENOV, SDIM1, NID2, GPATCH11, CCNH, PLEKHH1, RNF34, VSX1, GORASP2, CAVIN3, EMC10, MMP3, ADAM12, MPZL1, MRPS18B, EIF2B3, FGFRL1, PDHA1, MAFB, SLC2A5, TIGAR, PAK1IP1, VLDLR, SPSB2, CRKL, MRPL48, ELFN2, HDIP1, SUV39H2, PDGFRB, ELOVL1, AIFM1, PLEKHG3, ATF5, MAPRE1, ISY1-RAB43, CPEB4, ENTPD6, URB1, MECR, VCP, HDX, HMOX1, GRSF1, PNPLA4, RUMY1, DYNLL1, SLC25A46, LSM1, TBC1D16, CTIF, MYLK, POLR3B, PGK1, LRRC18, HSPH1, HEY2, NEO1, TLCD2, NDUFS7, SNRPD1, MRPL58, TIMM44, AFAP1, LCOR, TALDO1, AMER1, ALG3, SCAMP3, PPP1CA, F8A3, SFPQ, ERBB4, PNPLA3, OSGIN1, TTC13, TAF9, IRX2, GNA11, USP31, MRPS10, PTPMT1, FGFR1, MOGAT2, SLC30A1, AMOTL2, CCDC116, PALS1, GTF2H4, ATP6V1G1, UTP15, TLR9, HECW2, ESS2, TMEM147, PHB1, LONP1, SLC25A1, CES2, STC2, STK17A, COX14, WWC1, SELENOS, DBF4, DOT1L, GOLT1B, TECR, GIPC1, GTF3C6, ATP2A2, DGAT2L6, RHOT1, PDHB, PWWP2B, HNRNPAB, ACADL, SENP5, ATP10A, TOR3A, ALG11, GCLM, B3GALT4, ARL2BP, MCRIP2, DHX38, ACLY, CFAP20, QNG1, EMC8, PSMC5, BEX3, MCUR1, ISOC1, VGLL3, SPRYD3, ANKLE2, GLIS2, TBC1D24, CSPG4, MYORG, TOMM40L, SOS1, PPIB, MRPL27, CIAO1, LOXL2, TRIM8, PALLD, WFIKKN1, BAG5, PGS1, RRP1B, SKI, DRD2, MORF4L2, HSPA2, SPEN, IDI1, PAPSS1, CBX5, SEPHS2, ARL6IP4, CCDC137, TOMM5, DDX5, PEBP1, TMEM79, HSPA9, WSB2, TSC22D2, CASZ1, PSMD3, DHX32, FASTK, GPER1, GRPEL1, STARD7, HSD17B12, MMP24, BIN1, UHMK1, ARPP21, SLC35A4, POMK, CHST10, TRIM35, TST, PRXL2A, GBF1, TSKU, AK2, ACO1, DHRS7B, TMTC4, CNN3, MPDU1, PFDN2, TPD52L2, TRAF5, TMEM203, NUP188, COX7B, GFPT1, IDH3A, MFN1, GATA3, DNM1L, FASTKD4, GFER, SDHAF3, WNT5A, CYRIB, DAZAP1, LYZL2, EPHB6, KPNA2, ANXA1, RMDN3, PLXNA3, CRYGD, TFPI2, NDC1, GPR180, DTWD2, EIF4G2, VDAC1, MAGED1, GMEB1, GRIN2B, SOX9, LRIG1, NOMO1, ASB6, PISD, LTBR, RASGRP3, ATP5MK, SFTPA1, UBA3, DYNLL2, PLXNA1, ELMO2, PCNX3, MFN2, SLC27A4, CYP26B1, LDHA, DERL2, GAS2L1, SPANXB1, ELOVL3, MED8, F8A1, PGD, RNASE7, SEH1L, PEX14, ALG1, YBX2, LDHB, ARL16, CNOT12, WDR89, OPLAH, MRPL40, NDUFAF5, CHCHD4, RNF41, LINGO2, TIMM50, EPHA4, NCK1, SYNCRIP, SNAPC2, CACYBP, SYNE3, STOML2, SNX12, SLC61A1, UBQLN1, ATAD1, ATP5F1A, TSEN2, LRRC34, CLTC, SLC4A4, ATP5PO, DCUN1D3, MED22, CORO1C, SLC2A10, GNG8, AMMECR1L, CYB5R1, RPUSD1, CYC1, SUGP2, SOAT2, SOCS4, TTC32, SMARCD1, INF2, RUSC2, SLC4A10, LARP1, ECT2, MACROH2A2, UQCRFS1, PRR12, OPRK1, PREP, AKAP12, KAZALD1, DIXDC1, ABCC3, MSANTD4, CKAP2, PLEKHM1, ENOPH1, DHRS11, GPATCH4, POP4, TPST2, GAN, ZNF689, TUBG1, TGS1, POLR2L, GDE1, RRP9, PTCH2, COG8, LPL, SLC39A7, FAM53B, NUDT16, SEC24A, PSMA7, NSF, PNPT1, PREB, CLPTM1, SERINC5, ZNF641, FAT3, TYSND1, BTF3L4, GPR158, TMEM223, MRPS15, COQ10B, ARFGAP3, RWDD1, DVL3, CSNK1G3, ADAMTS4, UNC13B, PRXL2C, SMG8, SBNO1, PRKCD, USP24, DPYSL3, PRNP, BHMT, BTBD1, NUP205, HNRNPM, DPH2, RNFT2, COA7, MAT2A, FMNL2, CPTP, NUDCD1, ESRRG, SLC25A11, COQ10A, GNG11, PDZD2, NRG1, ATG3, ZNF639
Column: 41467_2023_43080_MOESM4_ESM.xlsx-Figure_1-Fig_1d
Caption: Source Data

Paper: PMC10640548 (part 1 of 3)
